Paper: PMC11233923
Gene lists read by software from the paper's tables and supplementary files (Rummagene). Names were converted to human gene symbols, whatever the organism studied; row order is not kept.

Column: main.nxml-Table_2-Feature_Name
Genes (5): CA1, CXCL11, JAML, LILRA5, S100A4

Column: mmc1.pdf-22-ENSG; mmc1.pdf-22-HGNC
Genes (11): CA1, CXCL11, GYPC, JAML, KCNJ5, LILRA5, LTF, MLPH, S100A4, SELPLG, SFN
